Paper: PMC10218148
Source: Rummagene, which extracts columns of genes from supplementary tables. Genes are given as human symbols even where the study used another organism, and not in the table's order.

Column: ijms-24-08540.nxml--Protein
Caption: min. The qPCR results were normalized using three reference genes ACTB, GAPDH, and B2M (**Table 7**)  Primer sequences used in the studyB2MACTBGAPDHIL1BIL6IL10IL12AIL12BCXCR4CXCL8IFNGTNFICAM1NOS3FGF2VEGFATGFB1KDRMMP2NR2F2SNAI2YAP1
Genes (11): ACTA1, CALD1, CNN1, CRP, HSPB6, MFAP4, MYLK, POMC, TPM1, TPM2, VCAN
